Source: Rummagene, which extracts columns of genes from supplementary tables. Genes are given as human symbols even where the study used another organism, and not in the table's order.

Genes (32): MYD88, CASP8, IFNG, PRF1, IL1B, IL6, TLR4, LY96, CALR, TNF, CD4, IL1R1, IL10, PDIA3, IL17A, NT5E, HSP90AA1, BAX, IFNGR1, HMGB1, ENTPD1, FOXP3, NLRP3, CD8A, P2RX7, CASP1, IL17RA, PIK3CA, CD8B, EIF2AK3, ATG5, CXCR3
Column: 41598_2024_73071_MOESM1_ESM.xlsx-S1-Table_S1_The_32_ICD_genes

Genes (608): SRSF2, CD99, SAFB2, HSP90B1, IER2, AKNA, EDF1, RPS3, NME2, CFLAR, NAA50, TAGLN2, RASGEF1B, CD2, IL32, SRRM1, RPS27, PITHD1, MAT2A, PRNP, TIMP1, NDUFC1, CD53, ITM2A, CELF2, PIK3IP1, IER5, ENSA, ITGA4, ZFAND2A, YWHAQ, TUBA1A, S100A6, GPBP1, MRPS6, CD59, RAN, SERPINB9, DUSP5, AZIN1, AKIRIN2, CHD2, HSPD1, RAB8B, TAGAP, PTGER4, CCND3, WNK1, RORA, TOB1, GSPT1, ANKRD12, RHOA, CNOT6L, RPS4Y1, HNRNPA2B1, GLS, SPOCK2, BZW1, KRTCAP2, KDELR1, UBE2B, RPS19, TSPYL2, ATP1A1, MCL1, ATP6V0C, HLA-F, PPP1R18, ACTR3, CLK1, ARPC2, CLDND1, ZBTB1, CDC42EP3, CTSC, ALDOA, GMFG, HSP90AA1, CST7, MRPL18, PRDX2, CDC42SE2, RESF1, NEU1, MYLIP, APBB1IP, PABPC1, PSAP, HSPE1, ALOX5AP, CCT4, BRD2, CHIC2, TMSB4X, SLA, ARID5B, LY6E, SH3KBP1, RPSA, HLA-DPA1, DEDD2, ZFP36, PTP4A1, MSN, SELENOW, RBPJ, ZNF331, HNRNPM, HLA-A, LCP2, PDCL3, SF1, ATP5IF1, P4HB, TRIR, WTAP, CAPZB, LSP1, PTPN1, PAIP2, ITGAE, MBP, TNFRSF1B, PPP1CB, RUNX3, ABRACL, TBC1D10C, YBX1, CYCS, PDIA3, ACADVL, PFN1, TPI1, RBM4, CAPG, BTG3, CHORDC1, CTSW, ATP5F1D, ANXA6, MAP1LC3B, NFKBIA, STK17B, ELF1, PTGES3, FYB1, NHERF1, CYSTM1, DNTTIP2, CCDC59, PNP, CNBP, EML4, VPS37B, PTBP1, HLA-DRB1, PPP1R2, YTHDC1, ID2, SELENOM, HLA-B, ETS1, TUBA4A, COX5B, FGFR1OP2, STIP1, MYADM, ARL6IP1, SSR4, TPT1, B2M, NPM1, PDCD4, GSTP1, CACYBP, INSIG1, NFE2L2, CD247, EIF5, STK4, PLAAT4, IFRD1, CAP1, C9orf78, NOP58, SH3BGRL3, PNRC1, HDLBP, LDHA, PPDPF, CEBPB, EIF4A1, IDS, HNRNPDL, ELOVL5, ZEB2, HSPH1, KMT2E, IFITM1, SAT1, LAPTM4A, ARPC3, RNASEK, SOCS1, DDX3X, DNAJB1, CD52, LCP1, MOB1A, WIPF1, SRSF3, XRCC6, IVNS1ABP, CASP4, CALR, GNG2, TFF2, CD8A, CCL4, COTL1, LITAF, ACAP1, JUNB, IFITM2, MUC5AC, CD48, RSRC2, TNFAIP3, CD74, RABAC1, HSPA1A, RHOG, EIF1, SSR3, TSC22D3, CD3D, UBE2S, DDX24, NAMPT, CIB1, H3-3B, GPSM3, PPP2R5C, STRAP, CCL4L2, EIF4A2, ENO1, HLA-E, CD3E, FAM177A1, SYTL3, TGFB1, USP16, DEK, REL, GPR65, CRYBG1, OAZ1, RPS15A, PMAIP1, ZFAND5, RNF19A, PHLDA1, LEPROTL1, CD7, PGK1, DDIT4, DUSP2, OSBPL8, HIF1A, DOK2, LCK, RAD21, FYN, NFKB1, HSPA1B, NKG7, MBNL1, KDELR2, AREG, G3BP2, ARF6, SAP18, CD151, LBH, ACTR2, PRF1, RRBP1, HSPA6, GTF2B, SRGN, CDC42SE1, TUBA1C, CDKN1B, TUBA1B, IL10RA, RPL23A, FOS, AKAP13, PLIN2, TMEM59, CYTIP, CD44, MYH9, LGALS3, HBP1, YWHAZ, HNRNPA0, FKBP5, AHSA1, SRSF5, HLA-DRA, H2AZ1, RGS1, DRAP1, SH2D2A, EZR, RALGAPA1, BHLHE40, MZB1, HMGB2, SKP1, CKLF, CKS2, PCBP1, PRDX4, AMD1, RSRP1, CHMP1B, GAPDH, DNAJA1, CALM2, CLTB, ANXA2, PFKFB3, CALM1, CHD1, SEPTIN6, CITED2, CD83, DAZAP2, ISG20, RPL28, CCNH, PTMA, ADGRE5, UQCRQ, HNRNPC, BAX, IL7R, ADRM1, CCL5, EVI2B, RBM39, BCAS2, PPP2CA, NR4A3, HNRNPA1, GLIPR1, JCHAIN, TUBB4B, EIF4G2, PTPRC, EIF4A3, SDCBP, PPIB, PSMB9, NUCLEOLIN, CCT5, UBB, BAG3, SFPQ, SLC38A1, ACTB, RAC2, AKR1A1, HSPA4, ATF7IP, CD37, SYAP1, WDR1, RBMX, DHX36, PRPF38B, JMJD6, ATOX1, TFF1, MGAT1, SAMSN1, CEMIP2, ARID5A, RBM3, PNPLA8, HCST, SMCHD1, STAT4, PPP1R12A, ELOB, SNRPB, HCLS1, DNAJB6, IFITM3, PDE4D, TRA2B, EVL, CAPZA1, TNFSF9, FKBP4, CDC42, UBE2A, FKBP2, UCP2, ZFP36L2, USP15, PER1, DDX21, NDUFB7, COQ10B, HMGB1, ZYX, SP100, H2AX, TIPARP, SELENOK, ATP1B3, GZMM, ARHGEF1, EGR1, LYZ, FAM53C, SPTY2D1, IL2RG, UBE2D3, RAP1B, DOCK8, CCT2, TPM3, IDI1, MAGOH, ICAM3, FTH1, IQGAP1, PTPN22, FOSL2, SMARCA5, TCP1, CBLB, SOD2, TMF1, CCT3, LPXN, RAB5IF, KRT8, RNF149, RANBP2, OSER1, GZMB, ATP5MC1, EWSR1, LAPTM5, OSTF1, RBM8A, DDX5, MGST3, PGAM1, ANXA1, TNFAIP8, SEPTIN7, EMB, CXCR4, CD69, ARPC5, PARP8, DYNLL1, AKIRIN1, NASP, SOD1, SMAP2, ARPC1B, ZC3H12A, SLC2A3, AAK1, ANXA5, ATP5ME, PIK3R1, MAP3K8, ARHGDIB, LIMD2, IFI16, SPCS1, SELENOT, CNN2, PRDX5, RPL30, UBC, DUSP1, CST3, HSP90AB1, TAP1, GZMA, YWHAB, BAZ1A, IFI27, EMD, HSPA8, CCT6A, PTPRCAP, YPEL5, MOB4, HSPA9, PDE4B, ZFP36L1, FXR1, TERF2IP, HSPA5, SURF4, LMO4, WAS, SEC11C, HNRNPK, PRRC2C, BTF3, CD63, BUB3, RHOH, SERBP1, FNBP1, KDM6B, HLA-DPB1, CD55, ROCK1, SLC7A5, ARID4B, RGCC, SERINC1, RGS2, IKZF1, ARHGAP9, FKBP11, CD96, LMNA, ARL6IP5, RASSF5, ETF1, AHNAK, FLNA, CSRNP1, PAXX, PGC, CREM, RBM25, RAP1A, SLC3A2, FUS, DSTN, SRSF7, STK17A, CLEC2B, S100A4, ZC3HAV1, TOP1, CEBPZ, EPC1, KPNA2, TANK, TAF7, GRB2, NAP1L4, PDIA4, EIF1B, TMEM50A, BTG1, PRDM1, CORO1A, HNRNPF, JAK1, DNAJA2, ITGB2, KLF6, TMEM258, DUSP4, NR3C1, SARAF, PRKCH, CYRIB, RPS29, CD3G, ID3, SEPTIN1, IFNGR1, RPS25, HLA-C, PKM, SEPTIN9, GABARAPL1, PSME1, IRF1, CFL1, TENT5C, RGS10, TXNIP, MYL12A, CNOT2, FAM133B, H2AZ2, NR4A2, CHCHD10
Column: 41598_2024_73071_MOESM1_ESM.xlsx-S2-Table_S2_The_616_differential_expressed_genes_DEGs_between_high-_and_low-ICD_score_groups_in_single-cell_transcriptome

Paper: PMC11410816
